Paper: PMC11577560
Gene lists read by software from the paper's tables and supplementary files (Rummagene). Names were converted to human gene symbols, whatever the organism studied; row order is not kept.

Column: v1.xml-Table_1-Quadriceps_vs_Biceps
Genes (7): IRX6, POU3F3, HOXC8, ZNF385A, HOXC9, HOXC6, HOXC4

Column: v1.xml-Table_1-Unnamed_3
Genes (8): HOXC9, HOXC6, HOXD9, MAB21L1, HOXD8, IRX6, HOXC8, HOXC4

Column: v1.xml-Table_1-Unnamed_6
Genes (8): HOXA11, ALX4, CACNA1E, POU3F3, DACT2, HOXA13, TBX1, UCHL1
